Paper: PMC13587315
Gene lists read by software from the paper's tables and supplementary files (Rummagene). Names were converted to human gene symbols, whatever the organism studied; row order is not kept.

Column: v1.xml-Table_1-Gene
Genes (6): BGLAP FGFR1 BMP2 TNFRSF11B LPL GAPDH

Column: 13287_2026_5096_MOESM3_ESM.xlsx-Known_Genes-GeneName
Genes (76): HOXA2 EYA3 FGFR2 RAB18 AMIGO2 TCOF1 ANKEF1 TBX1 SEMA7A EYA1 EPAS1 TSC1 NCOA1 KDM6A KMT2D SF3B4 GPX7 XXYLT1 ATP13A3 ORC4 GSC FGFR3 WNT5B TBC1D20 ORC6 HIRA GSC2 EFTUD2 YPEL1 FGF10 EXT1 CRKL PUF60 SHROOM3 COX8A PARD3B KLF12 HIC2 HMX1 OTX2 FGF8 PLCD3 NKX3-2 NID2 GDF6 CDC6 NFATC1 MYT1 SIX2 EDNRB FGF3 AGAP1 HOXA10 SF3B2 SIX1 ARID3B NRP2 DCAKD TCL1B COX6A1 TCL1A SALL1 SMARCB1 VWA1 MAPK1 ZIC3 TXNL4A CDT1 FRMD4A ORC1 ROBO1 GATA3 TFAP2A SIX5 CHD7 GBX2

Column: 13287_2026_5096_MOESM3_ESM.xlsx-Simplified_results_of_known_gen-Gene; 13287_2026_5096_MOESM3_ESM.xlsx-All_variants_in_known_genes-Unnamed_8
Genes (33): FGFR2 PARD3B NCOA1 NRP2 MYT1 SEMA7A EFTUD2 ORC1 ORC6 FGFR3 SHROOM3 CHD7 NID2 VWA1 SIX2 CDT1 FGF8 GPX7 TSC1 AGAP1 ROBO1 KMT2D EPAS1 NKX3-2 SF3B2 NFATC1 ORC4 FRMD4A TCOF1 HIRA GBX2 COX6A1 EXT1

Column: 13287_2026_5096_MOESM3_ESM.xlsx-F-20_lineage-GeneCandidate; 13287_2026_5096_MOESM3_ESM.xlsx-F-20_lineage-GeneName
Genes (52): FGFR1 WNT10A PI4KA GATA6 PDCD11 RTN3 UTP20 WNT2 MYH11 MVD KRTAP25-1 DNAH5 KRTAP1-3 CACNA1E UBE2D3 ZNF443 IMPA1 ELL2 E2F5 PLK3 PAX4 ZNF234 FCSK TAF4B PLXNA4 ZNF500 IL5RA RPL23A PRDX5 ZNF587 TNRC6A PARS2 ATRIP PINK1 MMACHC CCT5 ZXDB ZNF133 SGSH DNAH10 MYH6 TBL1XR1 SLC7A5 HEATR1 PTGR1 PLA2G4E CDKAL1 KRT4 NDN APC CYP2S1 FUS

Column: 13287_2026_5096_MOESM3_ESM.xlsx-Mutations_in_known_genes-Unnamed_8
Genes (29): EFTUD2 CHD7 HIRA FRMD4A COX6A1 SEMA7A SHROOM3 FGFR2 NID2 NFATC1 FGF8 PARD3B GBX2 TCOF1 SIX2 ROBO1 MYT1 ORC4 EXT1 VWA1 EPAS1 ORC1 CDT1 ORC6 KMT2D GPX7 FGFR3 NKX3-2 AGAP1

Column: 13287_2026_5096_MOESM3_ESM.xlsx-Sheet5-GeneCandidate; 13287_2026_5096_MOESM3_ESM.xlsx-Sheet5-GeneCandidate_1; 13287_2026_5096_MOESM3_ESM.xlsx-Sheet5-Unnamed_10
Genes (539): PDIA2 SBNO1 SP9 MAPT DNAJC17 DLEC1 TMEM158 NUP153 CNGB1 DICER1 IL36RN CD209 HECTD4 ZNF778 ERBB3 MUC16 TMED1 CAPS2 CHD5 GCG ERLEC1 CXCR5 TACC3 GOLGA6L10 PLOD3 YARS1 FN3KRP KRTAP1-3 PRSS37 ZNF521 NSUN5 RELT TOP2A TBL1XR1 PLXNA1 HIP1R MOCS1 TMCO6 ARID5B ROGDI HGD ARMCX4 NCAPH2 NF2 OR10H4 LCE1E PRH2 MYH6 SDHA BICDL1 CYB5R3 EPB41 MYCBP2 ADGRV1 RHOT2 CACNA1E GIPC3 TRAK1 SEC22A DCX LRTM1 H2AC20 NEK1 GSDMD ZRANB3 TAL2 LPA FN1 AGRN PAG1 CREB3L3 KNL1 RANBP17 GBP1 SYT14 TDRD15 DNAH6 GRIN2A DAGLA SSTR4 CAMSAP3 CDH23 OR2T2 ABCB1 SLC12A7 ATP5F1A NR5A2 KIF14 TRPM4 AHNAK KCNG1 PDCD4 GATA6 ZP1 SYNRG DNAH5 CRYBG3 RDH12 WDR93 CBR4 MVD TMEM131L FCSK ADAMTS4 ABHD17B KCTD20 ARFGEF1 TNRC6A ZNF729 OR8D2 PIK3C2B PNPLA6 EMC4 SOX10 SRRM3 C7 TBL1X MTHFSD HEG1 TRAPPC9 PDCD11 APC RSPH4A MORN1 KRTAP25-1 MICAL2 NAGK ANKRD54 UBE2D3 POLE4 HSD3B7 CPXM2 PDE4DIP ZNF655 LYSET FAM47B POGLUT3 FAM20C HEMK1 ZNF443 RCSD1 YBX3 PNLIPRP3 CEACAM8 SMAD5 FER1L6 FAM186A ZBBX CMAS KRTAP17-1 PRDX5 ATRIP LRTM3 ANKRD36 ITGB4 TPP1 IFNA4 TICAM1 MAPKAP1 SETX GANC BTRC TLE1 DNAAF2 GFI1 ABHD17A URI1 POMK FDFT1 USH2A TMEM231 MACF1 GPR20 CDKAL1 HBP1 TMC6 PRB1 AKR7A3 BBS7 SHISA5 DNAH17 COL18A1 LARGE1 SERPINI2 TNS1 OTOG CYP2S1 RNF135 FUS SLC45A1 UCKL1 SAMD11 MAP3K4 ZYG11A INCENP ZNF587 RAB40AL TRIOBP TTC4 BTBD7 CNNM1 PCDHGA11 DAXX RAPGEF1 ZSCAN9 ZNF133 NMUR2 MAPK9 SERPINB4 EML5 PLK3 VWA8 OTUD1 PLA2G4F MYBBP1A KIF21B SPAG17 WNT10A HEATR1 PAX4 RETSAT RBMXL3 STK31 KLHL31 TAF4B SEC22B ZNF432 FCHSD1 MKLN1 UBE3B ILDR1 ANKRD18A FAT1 RGMA BPTF SGK2 TOGARAM1 FHIP2B RTN3 PGAP6 AADACL2 NLRC5 SGSH COL9A3 DBT ARHGEF3 TEKT3 ANAPC1 SLC30A5 TRAPPC8 CDH24 PALS1 E2F5 C1QTNF9 NUP43 ANKRD53 KIR3DL2 GGTLC2 KAT2A VRTN TIMM22 CCDC102B PP2D1 PTGR1 XIRP1 MKI67 TARS3 ARHGAP22 ECT2L FILIP1 AHNAK2 SIPA1 ASPH HS2ST1 ATG9B MMP16 MYOG TRIM66 HEY1 OR11H7 SEC23IP FRAS1 CLEC17A ALDH5A1 CCT5 CTNNA1 PTRH1 GRIN3B LYVE1 CHRNA10 SMG1 ASIC4 GALK1 KIF7 SYTL2 SPATA31H1 SSH2 IRAK1BP1 ZNF234 TCAF1 PRDM2 EFCAB14 FMNL1 MPDU1 MRGPRX3 ELL2 H2AC1 CHEK1 ARSA ZNF3 CIT EPPK1 PLA2G4E FYTTD1 CCAR2 HLA-A BMP6 MYH13 MMACHC SACK1C PINK1 KRIT1 KLHL1 CDH6 NFKBIB FAM222A SLC22A13 NUTM2G ATP10D ADH4 GP1BA KIAA1217 IFT172 TMEM175 SIM1 DAAM2 IL5RA ANO4 AMDHD2 EPSTI1 PKD1L2 VPS26C NDN DPPA2 PRDM11 TMX2 LRRC36 EP400 PI4KA CPM ST18 TMEM255A ANKRD44 F9 TPM1 TEKT2 TDO2 CHD6 ABCC2 IER5 RBM26 IMPA1 FRRS1 WDR36 ZNF268 PTPN4 C9 AEN DYSF DNAAF4 ADAM19 P3H2 ITGA8 FLG EPHB1 TNXB DCT DNAH10 SMPD4 MYH2 MYH11 SYNE2 NCOA4 C3 MEGF10 GPSM1 GLT6D1 BICRAL SLC22A16 CMBL BTAF1 HEBP2 C1R ERCC2 PLPP4 TBC1D9 MFHAS1 NR1H2 SLC7A5 FMN2 DNAJB9 OLA1 MRPL58 PEX5 VPS53 CASQ2 TSPYL6 PHLDB1 VSIG2 PLEKHG1 HLA-DOA EPB41L5 ZNHIT2 SERPINB8 FGFR1 TMEM80 ZXDB HIPK2 CIMIP7 RBM23 MYO18A DDX50 AMPD3 GALNT9 PARS2 HYDIN ZDHHC12 NUDT16L1 ANKRD1 CHRNG IGFN1 MUC7 PSMD6 TBC1D12 ZNF620 TBCK SUPT20HL1 DTX3L BOD1 RTCB ZNF549 INSM1 AGAP5 SRGAP1 TTN WNT2 ROBO3 CARMIL3 HOXA3 VIRMA UTP20 GADD45GIP1 COL27A1 PCDHB2 UBXN8 ZFP57 MYH8 ZNF622 MYO10 SCN5A LMLN TCIRG1 UBXN11 CYP17A1 CTTNBP2 ATP2B3 EEFSEC VPS13B SUN3 POU4F1 IL1RAPL2 NARF DYNC2H1 NRXN1 KRT4 ORAI1 TOE1 CTF1 BAHD1 LFNG PDE8B LMO7 SFT2D3 TMEM79 SH3TC1 MYO1F SEMA6C ZNF500 IDH1 CYP4F12 MITF HYLS1 MEAK7 DIS3 BFSP1 CMYA5 SIPA1L1 ARHGEF7 ABCC1 KDELR3 PLEKHA4 LEMD1 INVS LIG1 GADL1 SH2D4A MAGI2 ARHGAP6 RPL23A PTCD2 PLXNC1 IPCEF1 SEMA6A TTC29 GOLGA6L2 PHC1 GNPTAB CDH5 COL11A2 CSMD1 THSD1 ACSM2A CDCA7 ROR2 PLXNA4 PROSER3 PREP ANXA11 PGM1 RTN4RL1 ADAM33 FNIP1 OCLN ACE STK36 CFHR4 ABHD12 MMP8 CASQ1

Column: 13287_2026_5096_MOESM3_ESM.xlsx-HFM已报到致病基因_老师-HFM致病基因共44个
Genes (43): EDNRB SEMA7A PUF60 YPEL1 NRP2 GSC2 ZIC3 HIRA CRKL TBX1 NKX3-2 AMIGO2 ATP13A3 DCAKD KLF12 TCL1B MAPK1 VWA1 HMX1 ANKEF1 FRMD4A OTX2 GATA3 EYA3 ARID3B GSC XXYLT1 HOXA2 SHROOM3 EXT1 ROBO1 NFATC1 NID2 PLCD3 SIX1 EPAS1 TCL1A PARD3B HIC2 GBX2 SIX2 FGF3 MYT1

Column: 13287_2026_5096_MOESM3_ESM.xlsx-部分基因的功能_老师-gene
Genes (28): AMIGO2 SEMA7A SIX1 MYT1 NRP2 ANKEF1 EDNRB PLCD3 XXYLT1 FRMD4A ROBO1 EXT1 GSC FGF3 GATA3 ATP13A3 PARD3B DCAKD SHROOM3 KLF12 YPEL1 HIC2 ARID3B NID2 CRKL SIX2 EPAS1 GBX2
